Paper: PMC4818879
Source: Rummagene, which extracts columns of genes from supplementary tables. Genes are given as human symbols even where the study used another organism, and not in the table's order.

Column: 13023_2016_Article_407.nxml--Gene
Caption: and/or life-threatening ventricular arrhythmias in probands vs a more favorable prognosis in relatives [5, **3**]  Genetic background of ACJUPDSPPKP2DSG2DSC2RYR2TGFB3TMEM43DESPLNTTNLMNACTNNA3
Genes (13): PLN, TGFB3, DSP, DSG2, JUP, TTN, PKP2, LMNA, DSC2, TMEM43, RYR2, DES, CTNNA3
